Gene lists read by software from the paper's tables and supplementary files (Rummagene). Names were converted to human gene symbols, whatever the organism studied; row order is not kept.

Genes (5): DMD, FKRP, SGCA, SGCB, SGCG
Column: 13023_2019_Article_1242.nxml--Unnamed_0; 13023_2019_1242_MOESM1_ESM.docx-0-Diagnosis_subtype
Caption: Consistent features emerged from the evaluation of axial T**1**  Pattern recognition in DGC-related muscular dystrophies at the thigh levelThe trefoil with single fruit signLGMD2DLGMD2ELGMD2CSarcoglycanopathiesLGMD2IDMDBMDDystrophinopathies

Genes (6): DMD, FKRP, PMP22, SGCA, SGCB, SGCG
Column: 13023_2019_1242_MOESM2_ESM.docx-0-Gene
Caption: Additional file 1: Table S1 and their genetic and pathologic features in Additional file **2**  Additional file 2: Table S2. Genetic and pathologic features of patients with DGC-related muscular dystrophies

Paper: PMC6865054
